Source: Rummagene, which extracts columns of genes from supplementary tables. Genes are given as human symbols even where the study used another organism, and not in the table's order.

Genes (1068): GRM8, USH2A, MAGI2, CEP128, RAB37, MGRN1, ELF1, DSP, PRKCQ, MDGA2, ARHGEF25, PTPRD, TMEM132B, PDXDC1, XYLT1, PARD3B, CRTAC1, CCDC178, RBMS3, ECE2, MED27, F13A1, NOL4, TANC1, LDLRAD3, NTRK2, ALDH9A1, SETBP1, SH3GL2, MRGPRX1, PPFIBP1, RYR3, AP3B1, DLG2, PELI2, BMP5, ATAD1, BRWD3, CELF2, KITLG, PKD1L2, IL17F, LRP8, APAF1, IGSF5, PSG1, COBL, ADCY5, EYA4, TAFA4, GRID1, EBF3, PPP1R12B, PCDH17, CSMD3, XPO4, PLPP1, LRCH1, CFAP161, KIF26B, MECOM, SAP130, SPON1, TPTE2, ZC3H6, PKNOX2, MACROD2, AKAP11, DOCK10, THRB, GPR149, ADA2, NEMF, SPECC1, SGIP1, CCDC66, MRPL39, MYCBP2, MAML2, ABLIM1, PRKN, CACNA2D1, MCPH1, CCNB1IP1, CXCL13, PDCD10, EEA1, USP20, ZNF81, DYNLRB2, MOXD1, GRM7, ATP6V1C1, SLX4IP, CACNA1B, FBXL4, SRP68, EXOC2, ANTXR2, ELMO1, JRK, TMEM132D, ZNF595, NLRP7, DPYSL2, EPHA7, ANGPT1, LGMN, SYN3, AK8, TNR, LYRM4, ST18, LRMDA, TMEM184B, CNTN3, ERP44, RBFOX3, AKAP13, CASP9, SLC2A5, CLSTN2, SSH2, SKAP1, PPM1L, TFEC, KLHL24, CYFIP2, ALS2CL, CLPTM1L, SPEF2, NCKAP5, NR1H4, GOPC, PER3, FGF12, LGALS8, TRPS1, GTF2E2, CCDC102B, PIGN, CCDC60, DOCK1, INVS, CLTC, GPR176, PRIM2, DAPK1, ADGRV1, ITGA1, TMEM267, PCDHA4, RSRC1, MBD2, BRCA1, CTTNBP2, STK32B, SLC16A7, DNAI3, MREG, KCNH8, RPGRIP1L, TP53BP2, NCOA1, PEAK1, DMD, TYW1, TCERG1L, CACNG2, NUP107, UCK2, TARS3, EFTUD2, HERC2, KIRREL3, DUSP22, LTBP1, PPARG, UNC13C, WWP2, PPP2R5E, COL5A1, GRB10, SRCIN1, RALYL, CCDC7, SCHIP1, ACAP2, MYOF, AMDHD1, FOXK2, ARPP21, CNOT2, LNX1, ERCC5, SUPT16H, PTPRG, ZFPM2, SEMA4A, FGD5, TMPRSS15, MED15, INPP4B, PCDH19, PPP1R9A, SCP2, THSD7B, HSD17B4, KIAA1958, SLC6A2, ALDH3A1, COG1, CELF4, PRAMEF1, CNTN6, SPAG16, DACH2, GRIK2, KIR2DS4, COX10, ERBB4, ACER3, CSMD2, ITGA9, EFCAB5, STPG2, OR1L8, BTBD9, SAMD12, MTHFR, CCDC73, NEGR1, AMPH, SMOC2, ZNF816, PDZD8, PCDHA2, RLF, BCAT1, DNAH9, LMF1, DNAH8, CRX, VAC14, CASZ1, KIAA1549, DHRSX, KIF17, DAB1, ADD3, POFUT3, CDK6, CHGB, CYB5R4, LIPC, DSCAML1, UBE2L3, ZNF10, CAMKMT, PTPRT, ARFGEF3, SLC39A12, IQGAP1, DDX27, RNASE11, KCTD8, KCND2, GBA3, CNTNAP2, SERPINB10, PI4KA, DAAM2, CMTM8, GCH1, GPC4, CCNF, NSF, SHB, WIPI1, PLEKHM1, AGPAT4, MYO5A, GABRA4, GRK3, ACO1, CAMTA1, ITCH, MAP4K3, KIAA1217, SOS1, PAX5, PTPRE, GSG1L, DYNC2H1, MAMDC2, ARHGAP15, MTA3, ARHGAP21, COMMD10, OR2L13, TMEM50B, CPE, VPS13C, TARP, SH3BP5L, ITSN2, FCHSD2, EXOC4, ABCC6, IVNS1ABP, SPECC1L, FRMD4B, CHD9, HACD2, CRACD, ATP8A2, RSPO4, THAP4, ZNF488, XG, RGS9, DST, MYO1D, MUC4, TMEM178A, ROBO1, SMARCA1, LRFN2, BNC2, DAPK2, TIAM1, RNGTT, CHIC2, TIMP3, PUDP, COL4A6, ARHGAP26, TRIM28, GABRA2, PSKH2, DNAJB11, NT5DC3, DESI1, KLHL1, MAP2K1, SDK1, ZDHHC21, MOB3B, PPP3CA, ADAM2, BFAR, EFCAB3, PSME4, PLEKHA7, NOX5, GATB, ANK2, TRAF3, STARD3NL, CSNK1G3, CNBD1, DROSHA, NAALADL2, ASB3, PKD2L1, NRXN3, CFAP300, NCAM2, GPBP1L1, STXBP4, TFB1M, SLC6A5, P2RY14, CKLF, CCNK, SAMM50, PHIP, SLC1A5, ENOSF1, GABRA3, ERGIC1, NLGN1, HNRNPUL1, ZNF704, PCDHA6, NRXN1, CSRP1, LANCL3, DNAH5, CHL1, GNPDA1, LEF1, CD84, TBL1XR1, UVRAG, KRT39, ABHD2, DNM3, PPT1, MPP4, PARP8, PLEKHA5, IL36B, HPSE2, SNAI1, KCNJ1, PDE4DIP, KIF1A, SLC35F3, CLDN20, PARD3, SEC24A, EIF3E, GADL1, ASAP1, AFG2A, ASIC2, AGAP1, PDE11A, ELAVL2, FLRT2, USP8, AFF3, ATRN, MEF2A, SMAD6, FUT9, STX8, ARID1A, GNG4, TOX, RFX3, NBEA, GRIN2A, CA10, ISX, MYO3A, BEST3, MYO1E, RBSN, SEC22B, NPRL3, RAP1GDS1, KCNAB1, TMED3, SUCLG2, RAB6B, SLC6A3, MSRA, PHEX, FIP1L1, ZDHHC11, AK5, SLC2A13, ENY2, RIT2, CSMD1, TRIO, UBE3A, SERPINI1, SMYD3, CIDEA, IL16, TRAPPC9, CDH26, RTN3, KCNIP4, ANKS1B, PIP5K1B, TSPAN9, B4GALT1, CUL1, HMGCLL1, TCF7L2, HEATR4, ZNF813, PCDHA7, RASGEF1B, TTC27, TET1, ADGRB3, IL17RA, ROBO2, PCDHAC1, CDH13, LRRK1, KCNN3, SEPSECS, TPK1, SYN1, EDARADD, PIK3R6, FHIT, MTHFD2L, COX7B2, AADACL3, CRADD, UNC45B, NF1, SERP1, ZNF331, SULF2, CNGB1, TRAK2, CIITA, DTNA, GOLGA5, PCNT, RNLS, CSE1L, SLC24A2, PSMA1, LSAMP, ITGA11, CNTNAP4, ARFGAP3, MGAM, MUC20, CEP170, IL1RAP, GRIA3, SCN3B, TNFSF10, TGM2, SLCO3A1, MXRA7, CDH18, GPR158, ST6GAL1, SEMA5A, CHKB, RPS5, GRIA4, PARVB, GRM5, DLC1, GOLIM4, TMTC2, CARD11, TNIK, EGFR, KCNJ6, PAN3, SLC6A4, MAST2, ZNF277, PHACTR3, WDR72, COLQ, LRP1B, NEDD4L, SOCS4, PRKCA, APBB2, MECP2, LIMCH1, DNER, LRRC36, STAR, SLC39A14, EEF1AKMT3, ABTB3, PLEKHG1, ITGA8, NUP50, PTPRZ1, RTTN, RIMS1, NUP214, PCDHA10, MB21D2, FLCN, SLCO1B1, NTRK3, CYP3A43, RPH3A, GFRAL, LYN, LMBRD1, EYA2, DNAL1, VOPP1, CTNNA2, METTL9, CFHR4, DMRT1, MICAL2, GIGYF2, WDFY3, ABCC4, GLDC, MAGI1, PPAT, PSG5, STX17, LPIN1, PTGER3, CTNNBL1, RGS7BP, LINGO2, FAM53B, SPATA18, SLC13A3, ERI1, CCT3, HYCC2, APBA2, FAM171B, PCDHA13, DYSF, CDKAL1, ATP8A1, TIMMDC1, CHMP4C, GATAD2A, GLP2R, DGKK, ADAM12, PNPLA4, TRIM2, CRISPLD2, OTUD7A, R3HDM1, TRDN, ZFAT, PARD6G, PCDHA1, MELK, SPIDR, UHRF1, ARHGAP10, PCDHA11, SPSB1, MTR, ABAT, TAOK1, PCDHAC2, THSD4, ZFR2, SOX5, BANK1, NOA1, FOCAD, PCDHA3, RGS7, ADAMTS3, SLC22A15, COL22A1, PATJ, CCDC77, COLEC10, ZNF718, NCOA6, MAG, HIVEP3, SNTG2, ARHGEF28, SFI1, LPO, CPT1B, ITGB5, AKAP6, IDO2, MYL1, NFIB, NLRP8, EGFLAM, RNF144B, XKR4, YAF2, MYH10, CLINT1, USP10, KHDRBS3, PRR16, LHFPL6, PACRG, PFKFB1, PAX8, SLC16A12, ZNF618, UQCC1, ATP1A4, RALY, PITPNA, SFMBT1, OCA2, PHF21B, SIRPA, ANKRD26, SFSWAP, EEF1G, P2RX4, ZDHHC14, SLIT1, PROS1, GHR, PRKD1, ZBTB44, TMEFF1, TUSC3, TMTC1, TTLL5, CYFIP1, ABCC1, PRMT3, ZNF385D, KIF24, CNTN5, PCDHA5, CLUL1, MYO6, SERPINE2, ATXN1, SGPP2, PDZRN3, PRLR, CACNB2, PGS1, PTGIS, PPP1R13B, SLC39A11, CD276, PACSIN2, RGS6, BIRC6, TEX2, PALLD, RAD51B, UBE2E2, JCAD, CDYL2, FSD1L, FRMD4A, GOT1, MTMR3, CNMD, PHF21A, PTPRR, KIFC3, PLXNA2, HYDIN, ARID1B, MMP20, RSF1, PITPNC1, TEAD1, ADARB2, THRAP3, SNTB1, ADGRL3, EFCAB12, PCDHA12, CMC2, FREM1, DCAF7, H6PD, FBXL17, BIK, ZFAND4, MEIS1, SESN1, TRIM69, PCMT1, TPX2, SENP1, ZNF638, SLC8A1, ELMO2, OSBPL8, SLC18A2, MROH7, KANSL1, LEMD1, SEZ6, CATSPER2, EIF6, SIM2, TNN, MSANTD2, CUX2, SORCS1, SNTG1, GPC5, HECW1, CYP7B1, SCARA5, AP1S3, NPSR1, PDSS1, CSGALNACT1, REST, CPT1A, NETO1, NPEPPS, TEK, DIAPH2, LRRK2, CCDC171, AGTR1, FARS2, PDZD2, CCNG1, NPAS3, TMPRSS11F, AP4E1, PAX2, TSPAN5, NKAIN3, PITRM1, TGFA, ELP3, NELL1, SND1, DLG5, SLC25A6, CHD1L, ZNF431, GP6, GAP43, PEBP4, SEC14L1, PRKG1, TPST2, SHLD2, RET, ADAMTS18, KCNQ5, WDR36, MMP16, DCDC2, ZNF365, SNTB2, WDHD1, WDR49, PREX1, CHRM2, PDCD4, SMARCA2, SLC9D1, CDH2, SH3YL1, BAZ2B, MIMS1, QRFPR, DENND5A, PBRM1, DOCK9, INTS3, MTHFD1L, RAP1B, CEP250, SGCD, PYROXD1, SGCZ, LUZP2, PCDHA9, KIF5A, RORA, FRMD5, ZNF670, USP32, UVSSA, SYK, DPY19L1, GALK2, BPIFB1, FBXO15, BICC1, RAPGEF2, SLC35A4, PSG9, RNF150, LANCL1, MGAT4C, ASTN2, CACNB1, PTCHD4, ICA1L, HTR2A, LONRF1, CCDC190, AGBL4, SNX30, ST6GALNAC5, BPIFC, LDLRAD4, BTAF1, AMHR2, MIB1, FRAS1, NCOR1, FHOD3, RBFOX1, GLRB, TSHZ2, CCDC91, ODAD2, ARAP2, ARID5B, TAFA1, UBR2, RFX7, PIGX, BRIP1, PPL, PDIA3, GIT2, ENOX1, IMPACT, CATSPERB, ZNF765, EXOC6B, SBF2, RPS6KB1, ASXL3, RASGEF1A, SPTLC3, GLIS3, TNFSF4, RUSC2, MCTP2, KCNMB2, KDM4C, NXPH1, SFMBT2, PREX2, SCD5, KIF16B, CADPS, MTCL2, STAT5B, ITPR1, MAML3, PIK3C2G, IL21R, GYG2, VDR, ITPKB, NEK11, TAFA2, LRRTM3, XKR6, TBC1D22A, NDST4, HTR2C, AP5Z1, COG3, MLLT3, LMLN, IGSF21, PPP1R2, CDKN2A, LANCL2, ATP11C, SYNDIG1, SRD5A1, CTNNA3, RELN, UBR1, DHX57, SEC23A, LUC7L3, PHF8, PIP5K1C, SRPX2, NINJ2, DR1, IP6K2, NRG3, RB1, MYO1A, DAAM1, RNF43, CNTN4, PXDNL, CCBE1, DERA, IFNAR1, CPNE4, GALNT17, APBB1IP, RIN2, STXBP6, NOX4, KCNB1, PAK2, PAPPA2, ARHGAP27, TMEM117, PCDHA8, ZCCHC7, MRTFA, PAPSS2, CEP112, VAV3, ATP23, IQSEC3, ADGRL2, HID1, HEMK2, IMMP2L, MAP2K6, NCALD, LRRC34, DNAH2, SERPINB2, PCDH11X, ATP6V1E1, ADAMTS16, CADM2, NRG1, FBXL7, GRIP1, STAP1, SEMA6D, SHC4, ST3GAL1, CORO2B, PCDH15, POLR1D, DIDO1, EPHB1, STAT1, DDC, RHOBTB1, LIPI, CSGALNACT2, NALCN, GPX3, ADORA2B, ROS1, MCF2, SCFD2, USO1, PDLIM3, EMC7, BRAF, ANO4, DLGAP1, KIDINS220, SNX16, RBM19, NFAT5, FAF1, TOP3B, CFH, ZNF697, AGBL1, MPP7, RTKN2, ULK2, DARS1, INSR, CAMK1D, SHANK2, COG5, BCAS1, ME1, ADGRF5, MTAP, TRUB1, MRPS28, GALNT13, MAOB, CPNE8, TSPOAP1, MED12L
Column: 40478_2013_98_MOESM1_ESM.xlsx-iCNA_breakpoints_unfiltered-Gene
Caption: This algorithm was applied to **1**  Additional file 1: Table S1: Initial output from iCNA algorithm detailing 1099 intragenic copy number breakpoints in 100 cases of paediatric high grade glioma. (XLSX 124 KB)

Genes (285): CCNK, ITCH, GIT2, PCDH17, ST6GALNAC5, PCDH11X, DHX57, PRLR, KIF17, TMEM117, TSHZ2, TCERG1L, SPAG16, XKR4, MYO1A, IQGAP1, OSBPL8, KRT39, MYH10, RASGEF1B, ZC3H6, DNAJB11, KCNMB2, ARHGEF28, COG1, MEF2A, KCNJ1, CCDC190, FARS2, TFB1M, PSMA1, GTF2E2, PHF21B, TMTC1, WDR72, RALY, SND1, SLC39A12, SYN3, DESI1, CRISPLD2, CTTNBP2, LIPI, ZFR2, COG3, PDCD10, DYNLRB2, HNRNPUL1, MECP2, SETBP1, PIK3R6, IDO2, AGPAT4, GOLGA5, ITGB5, ATP11C, CXCL13, ARFGAP3, MBD2, ACER3, DNAI3, BRIP1, LIPC, UVRAG, RFX3, ARID5B, PTPRR, ATP1A4, GATB, ACO1, CATSPERB, TIAM1, MTMR3, SLC16A7, NF1, ERCC5, SYN1, PACSIN2, DIAPH2, ITPKB, EXOC6B, DOCK9, DCDC2, GPX3, EEA1, CD84, ZNF670, BICC1, TEAD1, PPP2R5E, AKAP11, ERI1, THSD7B, ALDH9A1, ANKS1B, NOL4, AP5Z1, RFX7, B4GALT1, CRADD, LUC7L3, SUCLG2, SAP130, CSGALNACT2, DST, APBB1IP, SOS1, NTRK2, CARD11, SEC23A, MAMDC2, GLP2R, SGPP2, AP1S3, CCDC60, LANCL3, SHANK2, PDCD4, RPGRIP1L, RNF150, ANKRD26, EIF6, CNOT2, AMDHD1, LYRM4, RGS7BP, ODAD2, DPY19L1, CRX, CHIC2, ATP6V1C1, TMEM178A, PARD6G, MAOB, FAF1, SCHIP1, PCMT1, LANCL2, PAN3, POLR1D, NPSR1, IL1RAP, SLX4IP, LGMN, KCTD8, CSMD2, GPC4, MDGA2, GALK2, DAAM2, HSD17B4, KIRREL3, GNG4, TMEFF1, SESN1, CLTC, WIPI1, HTR2A, AK8, ZNF704, MICAL2, IGSF5, UNC45B, GIGYF2, KIDINS220, SLC24A2, RET, CD276, COX7B2, MTHFD2L, MYO1D, SPECC1, NLRP8, RORA, LDLRAD4, STXBP6, COL5A1, ITGA1, TIMP3, ADA2, ADAMTS18, KLHL24, LGALS8, MAP2K1, PYROXD1, MROH7, DPYSL2, BAZ2B, RSPO4, EDARADD, RSRC1, VPS13C, LRRK2, ZNF638, COL4A6, ZDHHC14, MYL1, BTAF1, UBR2, BIK, REST, SKAP1, KCNB1, USP10, RAP1GDS1, GAP43, CNMD, RAPGEF2, RB1, ATRN, KIF24, MGRN1, MCF2, CUX2, TRUB1, CIITA, COLQ, CCDC91, AP3B1, GABRA2, VOPP1, CEP250, TPTE2, ATP23, TRPS1, UHRF1, DACH2, RAB6B, PROS1, ABHD2, BEST3, UBE3A, CPE, USP32, INTS3, NCOA1, ASAP1, EPHA7, GABRA3, MAP2K6, BMP5, BPIFC, ADGRL2, TMPRSS15, DNAH2, KHDRBS3, SLC16A12, CUL1, STAT1, CCDC66, ST18, RNF144B, ZNF365, TET1, SLCO1B1, MTAP, LMBRD1, HMGCLL1, LEF1, GRIA3, CSMD3, KCND2, MTCL2, ARHGAP10, FIP1L1, CYFIP2, CDH2, PBRM1, MMP20, YAF2, DENND5A, RHOBTB1, MEIS1, MTA3, PTPRE, HACD2, MYO3A, PHIP, WDR49, TNFSF4, R3HDM1, PLEKHG1, TGFA, DSP, NOX4
Column: 40478_2013_98_MOESM2_ESM.xlsx-iCNA_breakpoints_filtered-Gene
Caption: array platform used, or low frequency normal copy number polymorphisms. A final list of **2**  Additional file 2: Table S2: Final output from iCNA algorithm detailing 288 filtered intragenic copy number breakpoints in 100 cases of paediatric high grade glioma. (XLSX 72 KB)

Genes (34): LANCL2, TMEM178A, MEF2A, DENND5A, RET, CD84, ANKRD26, TMTC1, VOPP1, LRRK2, SND1, PDCD10, PCDH17, ITGA1, OSBPL8, WDR49, CSMD3, SLC24A2, ATP23, DHX57, EPHA7, CSGALNACT2, MYO1A, PSMA1, CD276, PTPRE, MTAP, RB1, KCND2, LGALS8, FAF1, DNAH2, CHIC2, KIDINS220
Column: 40478_2013_Article_98.pdf-11-Gene

Paper: PMC3938307
